Paper: PMC6700434
Gene lists read by software from the paper's tables and supplementary files (Rummagene). Names were converted to human gene symbols, whatever the organism studied; row order is not kept.

Column: main.nxml--Unnamed_0
Genes (13): ALK, CCND1, CDK4, CDKN2A, CTNNB1, EGFR, FGFR1, FGFR3, FLT3, JAK2, PIK3CA, TP53, YES1
